Paper: PMC4077757
Source: Rummagene, which extracts columns of genes from supplementary tables. Genes are given as human symbols even where the study used another organism, and not in the table's order.

Column: v1.xml-Table_1-Gene_code
Genes (22): BGLAP, BMP2, BMP6, CXCL12, DLX3, DLX5, FRZB, GJA1, GREM1, IBSP, IGFBP3, JAG1, PPBP, PTH1R, RUNX2, S100A12, S100A8, S100A9, SP7, SPP1, TF, VCAM1
